Paper: PMC9511471
Source: Rummagene, which extracts columns of genes from supplementary tables. Genes are given as human symbols even where the study used another organism, and not in the table's order.

Column: Table3.XLS-supply_table_3-Supplymentary_table_3_The_list_of_differentially_expressed_genes_related_to_circadian_rhythms
Caption: Click here for additional data file
Genes (81): MAPK8, FBXL12, SIAH2, PER3, DRD4, PIWIL2, FBXL17, CRTC1, TIMELESS, RORA, FBXW7, PTGDS, GHRL, PRKDC, ROCK2, SIN3A, HNF4A, BMAL1, ATG7, HDAC3, KDM2A, GNAQ, TP53, SFPQ, RORC, GSK3B, PPP1CA, USP7, BMAL2, PML, PRKAA1, NR2F6, SUV39H2, PPP1CC, BTRC, FBXW11, ZFHX3, NR1D1, MAPK10, CSNK1D, PPARA, DDB1, MAPK9, TARDBP, PER2, PHLPP1, PROX1, MTA1, USP2, KLF10, PSPC1, CDK1, PPP1CB, FBXL3, ADRB1, HNRNPD, CCAR2, BHLHE40, NR1D2, EZH2, OPN3, ADORA1, ID2, PPARG, PER1, PPARGC1A, RBM4B, CRY1, CLOCK, NR1H3, OPRL1, CIPC, MTOR, GNA11, SRRD, TOP2A, UBE3A, THRAP3, SIK1, PDE6B, CRY2

Column: Table2.XLS-Circadian-Rhythm-geneList-Unnamed_1
Caption: Click here for additional data file
Genes (116): GHRL, ADCY1, BTRC, PER1, HNF4A, ATOH7, KDM2A, PPARA, MAGED1, TP53, CHRNB2, PPP1CB, GSK3B, USP2, PPP1CC, ADORA2A, RORB, PSPC1, CDK1, DDB1, MTOR, CCAR2, TIMELESS, ID2, NLGN1, PIWIL2, SOX14, ATG7, OPRL1, DRD4, BHLHE40, KCNA2, FBXW11, ROCK2, CSNK1E, USP9X, ADRB1, PPARG, NR1D2, PRKAA2, CRY1, PER2, PPP1CA, PRKCG, MAPK8, CIPC, BMAL1, SRRD, TOP2A, PASD1, PDE6B, SPSB4, RORA, TARDBP, MAPK10, CRY2, PML, MTA1, PTGDS, CSF2, CRTC1, MAGEL2, CLOCK, HCRTR2, SIAH2, FBXL3, PROX1, NPS, PRKAA1, FBXL17, OPN5, SIN3A, HNRNPD, SUV39H1, PPARGC1A, NR1H3, DRD3, MTNR1B, SIK1, RBM4B, GHRH, FBXL22, PRKDC, GNA11, UBE3A, NONO, KLF10, DRD2, EZH2, NOCT, ADORA1, FBXL8, RBM4, ZFHX3, BMAL2, CSNK1D, NR2F6, GNAQ, FBXW7, FBXL12, NKX2-1, PHLPP1, RORC, FBXL6, GHRHR, CRH, USP7, PER3, NR1D1, SUV39H2, THRAP3, OPN3, HDAC3, SFPQ, OPN4, MAPK9

Column: Table1.XLS-Supplymentary_table_1_229_diff-Supplymentary_table_1_229_differentially_expressed_genes_from_GSE93624
Caption: Click here for additional data file
Genes (219): NTS, MT1G, G6PC1, LCN2, IL1B, S100A8, SLC23A1, IL1RN, ANKRD22, CYP4F2, MT1F, DNASE1, CA2, CSF3R, CCN1, IDO1, FCGR3B, SLC5A12, DMBT1, IGLL5, FCGR3A, LILRB2, PRODH, CFB, CDHR2, STAT1, SULT2A1, MMP1, HK2, NAMPT, CXCL11, CFI, CPO, SLC2A2, PIGR, SOCS3, S100A9, PLB1, IER3, SLC17A8, HMGCS2, CUBN, GBP5, ALDOC, AADAC, FOLH1, HCAR2, SLC5A11, KCNJ13, CHI3L1, CXCL9, PRKG2, ZG16B, TRPM6, SERPINE1, SLC7A9, DPEP1, MMP3, IGFBP5, ENPEP, SPP1, C4BPB, CA9, TRPV3, PTGS2, PTGR1, MMP12, DUOX2, NAALADL1, CYP27B1, NOS2, JCHAIN, IGSF9, TMIGD1, LILRA5, GUCA2B, ACE, CXCL6, IGSF6, FABP6, CTHRC1, FRMD1, AOC1, FCN1, HSD17B2, FMO1, MT1H, ANXA13, BATF2, UBD, TMEM252, CDHR5, PILRA, SLC6A19, CEACAM5, ABCB1, TNNC2, CD300E, TM4SF5, TPPP, ADGRG3, MZB1, SLC15A1, APOA1, PDPN, CALHM6, PLEK, MNDA, GSTA1, MS4A8, HK3, ALPI, TFPI2, C2, WNT5A, SUSD2, USP2, SLC6A4, CYP2J2, WARS1, GBP1, APOC3, MME, MEP1A, CXCL5, IL1R2, CLCA4, SMIM24, CCL3, LCT, SFRP5, DPP4, UGT2A3, ABCG2, CBS, CHAD, SLC5A9, CLEC4E, HAPLN4, ADM, C5AR1, SLC28A1, IFITM3, REEP6, CXCL8, PLAU, PNLIPRP2, MUC1, SSUH2, SLC10A2, SLC28A2, REG1A, TREH, RGS13, PLA2G7, AKR1B10, KHK, SLC11A1, SLC23A3, CYP2B6, APOA4, PRAP1, PLAUR, RARRES1, VWF, GBP4, SLAMF7, MUC4, REG1B, PDZK1IP1, PCK1, CRIP1, GPR15LG, HTRA3, TM4SF4, FPR1, APOB, PHGR1, ALDOB, CD274, PDZK1, CDHR1, MS4A10, GUCA2A, SLPI, CCL2, PLAAT2, AQP7, PI3, FAM151A, PAQR5, SLC26A3, SCIN, KCNH6, SOD2, CXCL2, CYP3A4, AMN, NCF2, FFAR2, LRG1, SLC13A2, GSTA2, ACSL1, CXCL3, ITIH3, CXCL10, SI, CREB3L3, ABCC2, FCGR2A, GAL3ST1, MT1HL1, CCL4, MT1M, MGAM, MEP1B, CXCL1, CES2
